Paper: PMC8429574
Gene lists read by software from the paper's tables and supplementary files (Rummagene). Names were converted to human gene symbols, whatever the organism studied; row order is not kept.

Column: 41423_2020_500_MOESM1_ESM.docx-1-PRIMER_SEQUENCE_5_-3_1
Caption: around the maxillary left second molar of the isoflurane-anaesthetized mouse. The ligature was removed **1**  Supplementary materials
Genes (19): CCL3 CCL4 CCL5 CCL8 CD86 CXCL10 CXCL12 CXCL2 CXCL3 GAPDH IL10 IL17A IL27 IL4 IL6 MMP12 MMP13 MMP2 MMP9
